Source: Rummagene, which extracts columns of genes from supplementary tables. Genes are given as human symbols even where the study used another organism, and not in the table's order.

Genes (13): AKAP17A, ARAF, ARSD, ASMTL, BCAP31, CD99, CSF2RA, GTPBP6, PLCXD1, PPP2R3B, SH3KBP1, SPRY3, ZBED1
Column: Table8.xlsx-HB_A_46XY-GeneID; Table8.xlsx-HB_A_46XY-Gene_name
Caption: Click here for additional data file

Genes (8): AKAP17A, ASMTL, GTPBP6, PLCXD1, PPP2R3B, PRRG3, ZBED1, ZNF185
Column: Table8.xlsx-HB_B_46XY-GeneID; Table8.xlsx-HB_B_46XY-Gene_name
Caption: Click here for additional data file

Genes (107): ABCD1, ACOT9, AIFM1, AKAP17A, APOO, ARHGAP4, ARMCX2, ARMCX4, ARSL, ASMTL, ATRX, BCAP31, BCOR, BEX2, BEX4, BGN, BTK, CA5B, CD99, CD99L2, CFP, CHM, COL4A6, DDX3X, DHRSX, DOCK11, DYNLT3, EDA, EDA2R, EFNB1, FGD1, FTSJ1, GDI1, GPC4, GPR143, GPR173, GRPR, GTPBP6, HDX, HEPH, IGSF1, IL13RA1, INTS6L, KDM6A, KLF8, LAGE3, LAMP2, LDOC1, MAGED2, MAGEH1, MAOA, MAP7D3, MED12, MORC4, MORF4L2, MTMR1, MXRA5, NR0B1, PABIR3, PCYT1B, PDZD4, PHF8, PJA1, PLCXD1, PLP1, PLXNA3, PNMA3, PPP2R3B, PRPS2, PUDP, RBBP7, RIBC1, RPGR, RPS6KA6, RTL8B, SAT1, SHROOM2, SLC25A14, SLC35A2, SLC38A5, SLC7A3, SLC9A7, SMC1A, SSR4, SYN1, TAFAZZIN, TBL1X, TCEAL4, TIMP1, TMSB4X, TRMT2B, TSPAN6, TSPYL2, TSR2, TXLNG, UBA1, UBE2A, UBL4A, USP9X, WDR13, WWC3, XIAP, ZBED1, ZNF280C, ZNF630, ZNF75D, ZRSR2
Column: Table8.xlsx-HM_A_46XX-GeneID
Caption: Click here for additional data file

Genes (106): ABCD1, ACOT9, AIFM1, AKAP17A, APOO, ARHGAP4, ARMCX2, ARMCX4, ARSL, ASMTL, ATRX, BCAP31, BCOR, BEX2, BEX4, BGN, BTK, CA5B, CD99, CD99L2, CFP, CHM, COL4A6, DDX3X, DHRSX, DOCK11, DYNLT3, EDA, EDA2R, EFNB1, FGD1, FTSJ1, GDI1, GPC4, GPR143, GPR173, GRPR, GTPBP6, HDX, HEPH, IGSF1, IL13RA1, INTS6L, KDM6A, KLF8, LAGE3, LAMP2, LDOC1, MAGED2, MAGEH1, MAOA, MAP7D3, MED12, MORC4, MORF4L2, MTMR1, MXRA5, NR0B1, PABIR3, PCYT1B, PDZD4, PHF8, PJA1, PLCXD1, PLP1, PLXNA3, PNMA3, PPP2R3B, PRPS2, PUDP, RBBP7, RIBC1, RPGR, RPS6KA6, RTL8B, SAT1, SHROOM2, SLC25A14, SLC35A2, SLC38A5, SLC7A3, SLC9A7, SMC1A, SSR4, SYN1, TBL1X, TCEAL4, TIMP1, TMSB4X, TRMT2B, TSPAN6, TSPYL2, TSR2, TXLNG, UBA1, UBE2A, UBL4A, USP9X, WDR13, WWC3, XIAP, ZBED1, ZNF280C, ZNF630, ZNF75D, ZRSR2
Column: Table8.xlsx-HM_A_46XX-Gene_name
Caption: Click here for additional data file

Genes (99): ACOT9, AIFM1, AKAP17A, APOO, ARHGAP4, ARMCX4, ARSL, ASMTL, ATRX, BCAP31, BCOR, BEX2, BEX4, BGN, BTK, CA5B, CD99, CD99L2, CFP, CHM, COL4A6, DDX3X, DHRSX, DOCK11, DYNLT3, EDA, EDA2R, EFNB1, FGD1, GDI1, GPC4, GPR143, GPR173, GRPR, GTPBP6, HDX, HEPH, IGSF1, IL13RA1, INTS6L, KDM6A, KLF8, LAGE3, LAMP2, LDOC1, MAGED2, MAGEH1, MAOA, MAP7D3, MED12, MORC4, MORF4L2, MXRA5, NONO, NR0B1, PABIR3, PDZD4, PHF8, PJA1, PLCXD1, PLP1, PLXNA3, PNMA3, PPP2R3B, PRPS2, PUDP, RBBP7, RPGR, RPS6KA6, RTL8B, SAT1, SHROOM2, SLC25A5, SLC35A2, SLC38A5, SLC7A3, SLC9A7, SMC1A, SSR4, SYN1, TBL1X, TCEAL4, TCEANC, TIMP1, TMSB4X, TRMT2B, TSPAN6, TSR2, TXLNG, UBA1, UBE2A, UBL4A, UPRT, USP9X, XIAP, ZBED1, ZNF280C, ZNF75D, ZRSR2
Column: Table8.xlsx-HM_B_46XX-GeneID; Table8.xlsx-HM_B_46XX-Gene_name
Caption: Click here for additional data file

Genes (115): ABCD1, ACOT9, AIFM1, AKAP17A, APOO, ARHGAP4, ARMCX4, ARSD, ARSL, ASMTL, ATP7A, ATRX, BCAP31, BCOR, BEX2, BEX4, BGN, BRCC3, BTK, C1GALT1C1, CA5B, CD99, CD99L2, CFP, CHM, COL4A6, CSF2RA, DDX3X, DHRSX, DYNLT3, EDA, EDA2R, EFNB1, FGD1, FTSJ1, GDI1, GPC4, GPR143, GPR173, GPRASP1, GRPR, GTPBP6, GYG2, HAUS7, HDAC8, HDX, HEPH, IGSF1, IL13RA1, INTS6L, KDM6A, KLF8, LAGE3, LAMP2, LDOC1, MAGED1, MAGED2, MAGEH1, MAOA, MAP7D3, MED12, MORC4, MORF4L2, MTMR1, MXRA5, NKAP, NR0B1, PABIR3, PCDH11X, PCYT1B, PDZD4, PHF8, PJA1, PLCXD1, PLP1, PLXNA3, PNMA3, PPP2R3B, PRPS2, PRRG3, PUDP, RBBP7, RPGR, RPS6KA6, RTL8B, SAT1, SHROOM2, SLC35A2, SLC38A5, SLC7A3, SLC9A7, SLITRK2, SMC1A, SSR4, SYN1, TBL1X, TCEAL4, TCEANC, TIMP1, TMSB4X, TRMT2B, TSPAN6, TSR2, TXLNG, UBA1, UBE2A, UBL4A, USP9X, VMA21, XIAP, ZBED1, ZNF280C, ZNF75D, ZRSR2, ZXDB
Column: Table8.xlsx-KS1_D_49XXXXY-GeneID; Table8.xlsx-KS1_D_49XXXXY-Gene_name
Caption: Click here for additional data file

Genes (108): ABCD1, AKAP17A, ARHGAP4, ARMCX2, ARMCX4, ARSD, ARSL, ASMTL, BCORL1, BEX1, BEX4, C1GALT1C1, CACNA1F, CD99, CD99L2, COL4A6, CSF2RA, DHRSX, DIAPH2, DKC1, DOCK11, EBP, EIF2S3, ELF4, ERCC6L, FLNA, G6PD, GEMIN8, GPC4, GPR173, GRIPAP1, GRPR, GTPBP6, HCFC1, HTATSF1, HUWE1, IGSF1, IL3RA, INTS6L, IRAK1, KDM6A, KLHL4, LAGE3, LAMP2, MAGEH1, MECP2, MED12, MID2, MMGT1, MORC4, MORF4L2, MPP1, MTMR1, MXRA5, NAA10, NALF2, NHSL2, NR0B1, NUDT11, NUP62CL, PCYT1B, PDZD4, PIN4, PIR, PJA1, PLCXD1, PLP1, PLXNA3, PORCN, PPP2R3B, PRKX, PRRG3, PTCHD1, PUDP, RBBP7, RBM3, REPS2, RIBC1, RPS6KA3, RTL5, RTL8A, RTL8B, SLC25A6, SLC35A2, SLC9A6, SLC9A7, SMC1A, SPRY3, SSR4, SYAP1, TBC1D25, TCEAL2, TCEAL4, TCEANC, TIMM17B, TMEM164, TMEM187, TMSB4X, TRMT2B, UBL4A, USP9X, UTP14A, ZBED1, ZC3H12B, ZFX, ZNF275, ZNF449, ZNF630
Column: Table8.xlsx-KS4_E_47XXY-GeneID; Table8.xlsx-KS4_E_47XXY-Gene_name
Caption: Click here for additional data file

Genes (102): ABCD1, AKAP17A, ARHGAP4, ARMCX2, ARMCX4, ARSD, ARSL, ASMTL, BCORL1, BEX1, BEX4, C1GALT1C1, CACNA1F, CD99, CD99L2, COL4A6, CSF2RA, DHRSX, DIAPH2, DKC1, DOCK11, EBP, EIF2S3, ERCC6L, FLNA, G6PD, GEMIN8, GPC4, GPR173, GRIPAP1, GRPR, GTPBP6, HCFC1, HTATSF1, HUWE1, IGSF1, IL3RA, INTS6L, IRAK1, KDM6A, KLHL4, LAGE3, LAMP2, MECP2, MED12, MID2, MORC4, MORF4L2, MPP1, MTMR1, MXRA5, NAA10, NALF2, NHSL2, NR0B1, NUDT11, NUP62CL, PCYT1B, PDZD4, PIN4, PIR, PJA1, PLCXD1, PLP1, PLXNA3, PORCN, PPP2R3B, PRKX, PRRG3, PUDP, RBBP7, RBM3, REPS2, RPS6KA3, RTL5, RTL8A, RTL8B, SLC25A6, SLC9A6, SLC9A7, SMC1A, SPRY3, SSR4, SYAP1, TBC1D25, TCEAL2, TCEAL4, TCEANC, TIMM17B, TMEM164, TMEM187, TMSB4X, TRMT2B, UBL4A, USP9X, UTP14A, ZBED1, ZC3H12B, ZFX, ZNF275, ZNF449, ZNF630
Column: Table8.xlsx-KS4_F_47XXY-GeneID; Table8.xlsx-KS4_F_47XXY-Gene_name
Caption: Click here for additional data file

Genes (57): ACOT9, AKAP17A, ANOS1, ARHGAP4, ARMCX4, ARSD, ARSL, ASMTL, ATP6AP1, BEX1, BEX2, BGN, C1GALT1C1, CD99, CD99L2, CDK16, CENPI, COL4A6, CXorf38, DHRSX, EOLA1, FLNA, GTPBP6, GYG2, HCFC1, IL13RA1, ITM2A, KLHL4, LAGE3, MAGEB3, MBTPS2, MXRA5, NAP1L3, NUP62CL, PDZD4, PIR, PLCXD1, PLXNA3, PPP2R3B, PUDP, RBBP7, RPGR, SEPTIN6, SHROOM2, SLC25A6, SLC6A8, SSR4, STEEP1, TMEM47, TMSB4X, TSPAN6, UBA1, UBL4A, ZBED1, ZCCHC18, ZNF275, ZRSR2
Column: Table8.xlsx-KS3_A_47XXY-GeneID; Table8.xlsx-KS3_A_47XXY-Gene_name
Caption: Click here for additional data file

Genes (91): ABCD1, ACOT9, AKAP17A, APOO, ARAF, ARHGAP4, ARSD, ARSL, ASMTL, ATP6AP1, BCOR, BGN, CA5B, CCDC22, CD99, CDK16, CFP, DDX3X, DHRSX, EBP, EDA2R, EIF2S3, FAAH2, FGD1, FLNA, FMR1, FUNDC1, GPKOW, GPR173, GRIPAP1, GTPBP6, HCFC1, HDX, HEPH, HTATSF1, IL3RA, IRAK1, KDM6A, KLF8, LAGE3, MAGEH1, MAP7D2, MAP7D3, MBTPS2, MED14, MXRA5, NAA10, NHS, NR0B1, NSDHL, OTUD5, PDZD4, PHF8, PLCXD1, PLXNA3, PNMA3, PORCN, PPP2R3B, PRKX, RBBP7, RBM3, RLIM, RPGR, RPS6KA3, RTL5, RTL8A, RTL8B, SLC35A2, SMC1A, SPIN4, SPRY3, SRPK3, SSR4, SYN1, TBC1D25, TCEAL4, TFE3, TIMM17B, TIMP1, TMSB4X, TSPYL2, TXLNG, UBL4A, USP11, USP51, VCX3B, WDR45, WWC3, ZBED1, ZNF75D, ZRSR2
Column: Table8.xlsx-KS5_A_47XXY-GeneID; Table8.xlsx-KS5_A_47XXY-Gene_name
Caption: Click here for additional data file

Genes (97): ABCD1, AKAP17A, ARHGAP4, ARMCX2, ARMCX4, ARSD, ARSL, ASMTL, BCORL1, BEX1, BEX4, C1GALT1C1, CD99, CD99L2, COL4A6, DHRSX, DIAPH2, DKC1, EBP, EIF2S3, ERCC6L, FLNA, G6PD, GEMIN8, GPC4, GPR173, GRIPAP1, GRPR, GTPBP6, HCFC1, HTATSF1, HUWE1, IGSF1, INTS6L, IRAK1, KDM6A, KLHL4, LAGE3, LAMP2, MECP2, MED12, MID2, MORC4, MORF4L2, MPP1, MTMR1, MXRA5, NAA10, NALF2, NR0B1, NUDT11, OPHN1, PCYT1B, PDZD4, PIN4, PIR, PJA1, PLCXD1, PLP1, PLXNA3, PNMA3, PORCN, PPP2R3B, PRKX, PRRG3, PUDP, RBBP7, RBM3, REPS2, RIBC1, RPS6KA3, RTL5, RTL8A, RTL8B, SLC25A6, SLC9A6, SLC9A7, SMC1A, SSR4, SYAP1, TBC1D25, TCEAL2, TCEAL4, TIMM17B, TMEM164, TMEM187, TMSB4X, TRMT2B, UBL4A, USP9X, UTP14A, ZBED1, ZC3H12B, ZFX, ZNF275, ZNF449, ZNF630
Column: Table8.xlsx-KS4_D_47XXY-GeneID; Table8.xlsx-KS4_D_47XXY-Gene_name
Caption: Click here for additional data file

Genes (93): ABCD1, AIFM1, AKAP17A, ANOS1, APOO, ARAF, ARHGAP4, ARMCX4, ARSD, ARSL, ASMTL, ATRX, BCOR, BCORL1, C1GALT1C1, CA5B, CASK, CCDC22, CD99, CFP, CSF2RA, DHRSX, EBP, EFNB1, EIF2S3, FANCB, FGD1, GK, GNL3L, GRIPAP1, GTPBP6, GYG2, HEPH, HTATSF1, IL13RA1, INTS6L, KDM6A, KIF4A, KLF8, KLHL4, LAMP2, MAGEB3, MAGEH1, MAP7D3, MCTS1, MORC4, MXRA5, NAP1L2, NR0B1, PIM2, PIR, PJA1, PLCXD1, PLP1, PLXNA3, PORCN, PPP2R3B, PRICKLE3, PRKX, PUDP, RBBP7, RBM3, RIBC1, RPL39, RPS4X, RTL8A, SHROOM2, SLC10A3, SLC25A14, SLC25A6, SLC7A3, SLC9A7, SYN1, TBC1D25, TCEAL4, TCEANC, TFE3, TIMP1, TMEM47, TMSB4X, TRMT2B, TRO, TSPAN6, TSPYL2, TSR2, UBL4A, USP11, USP51, USP9X, XIAP, ZBED1, ZBTB33, ZNF280C
Column: Table8.xlsx-KS7_A_48XXXY-GeneID; Table8.xlsx-KS7_A_48XXXY-Gene_name
Caption: Click here for additional data file

Genes (118): ABCD1, AIFM1, AKAP17A, ANOS1, APOO, ARAF, ARHGAP4, ARMCX4, ARSD, ARSL, ASMTL, ATP11C, ATP7A, ATRX, BCOR, BCORL1, BTK, C1GALT1C1, CA5B, CAPN6, CCDC22, CD99, CFP, CHRDL1, CLCN4, CSF2RA, DHRSX, DOCK11, EBP, EFNB1, EIF2S3, ELF4, EOLA1, FANCB, FGD1, GNL3L, GPR173, GRIPAP1, GTPBP6, GYG2, HEPH, HS6ST2, HTATSF1, HUWE1, IGSF1, IL13RA1, INTS6L, KDM5C, KDM6A, KIF4A, KLF8, KLHL13, KLHL4, LAMP2, MAGEB3, MAGEH1, MAMLD1, MAP7D3, MORC4, MXRA5, NAP1L2, NR0B1, PIM2, PIR, PJA1, PLCXD1, PLP1, PLXNA3, PORCN, PPP1R3F, PPP2R3B, PRICKLE3, PRKX, PRPS2, PTCHD1, PUDP, RAP2C, RBBP7, RBM3, RIBC1, RPL39, RPS4X, RTL5, RTL8A, RTL8B, SHROOM2, SLC10A3, SLC25A14, SLC25A5, SLC25A6, SLC7A3, SLC9A7, SPRY3, SYN1, TBC1D25, TCEAL4, TCEANC, TFE3, TIMP1, TMEM47, TMSB4X, TRMT2B, TRO, TSPAN6, TSPYL2, TSR2, UBL4A, USP11, USP51, USP9X, WDR45, WWC3, XIAP, ZBED1, ZBTB33, ZIC3, ZNF280C, ZXDB
Column: Table8.xlsx-KS7_B_49XXXXY-GeneID; Table8.xlsx-KS7_B_49XXXXY-Gene_name
Caption: Click here for additional data file

Genes (769): AADAT, ABCB10, ABHD11, ACBD7, ACTN3, ADAM19, ADCYAP1R1, AGA, AGAP3, AHI1, AK7, AKAP17A, AKT1, ALDH2, ALDOA, ANAPC13, ANAPC5, ANKRD24, ANKRD33, ANKRD34B, ANKRD46, ANKRD49, ANLN, AOX1, AP1S2, APELA, APLN, APOBEC3B, APOBEC3C, ARHGAP26, ARHGEF2, ARHGEF25, ARID4B, ARK2C, ARL2BP, ARL5A, ARNT, ARPC5, ARPC5L, ARPP19, ARSI, ASB13, ASIC1, ASMTL, ASNSD1, ASTN2, ATF1, ATP11B, ATP1B2, ATP8A2, ATXN2, B3GNT5, BCAM, BCHE, BCL6B, BCORL1, BGN, BLOC1S4, BLTP3A, BLVRA, BMAL2, BMERB1, BMP6, BPNT2, BRCA1, BRD2, BRF1, BRINP1, BRSK2, BTG2, C19orf12, C19orf84, C1orf122, C1orf216, C21orf58, C3orf52, C4orf46, C5orf24, C6orf136, C6orf62, CA3, CA7, CABP1, CABYR, CACNA2D1, CACNA2D3, CADM3, CALB1, CAMK1G, CAMK4, CARD11, CARMIL3, CASP7, CBFB, CCDC138, CCDC181, CCDC32, CCDC8, CCL2, CCNC, CD99, CDC45, CDCA4, CDH1, CDK18, CDK2AP1, CDKL5, CDO1, CDS1, CEBPG, CENPV, CEP128, CEP15, CEP170, CEP63, CFAP96, CFDP1, CGRRF1, CHD4, CHDH, CHMP2B, CHODL, CHORDC1, CHP2, CHRNA3, CHRNB1, CHST11, CHST4, CHST9, CIBAR1, CIRBP, CKS1B, CLDN1, CLDN11, CLDN4, CLGN, CLIP3, CLK1, CLK4, CLP1, CLPTM1L, CLU, CMPK1, CNN3, CNNM2, CNPY2, CNTN1, COL14A1, COL5A1, COL5A2, COX11, COX16, COX18, COX19, COX6B2, CPNE2, CPNE3, CPNE9, CR2, CRABP1, CRLS1, CRMP1, CRYAB, CRYBG1, CSK, CTNNA2, CXCL12, CYP2S1, CYSTM1, CYTL1, DAB1, DBI, DCAF6, DCP1B, DCPS, DCUN1D2, DCUN1D5, DDB2, DDIAS, DDX25, DDX60, DENND1C, DENND6B, DEXI, DHRS3, DHRSX, DIRAS1, DMAC2L, DNA2, DNAAF2, DNAH11, DND1, DNMBP, DOC2A, DOCK2, DOCK5, DOK1, DSTN, DUSP3, DUT, DYSF, E2F1, E2F5, ECHDC1, EEF1E1, EFNA3, EFNB2, EGR1, EHD2, EID1, EID2, EIF1AX, EIF3J, EIF4E3, ELF1, ELMO1, EMILIN2, ENDOG, EPC2, EPHA2, EPHB1, ERC2, ERI1, ESYT2, ETS1, ETV4, EXOC4, FABP3, FADS3, FAHD1, FAM135A, FAM199X, FAM222B, FAM53B, FAM90A1, FANCF, FARP2, FARSB, FBP1, FBRS, FBXO10, FDFT1, FGGY, FHIP1A, FHL1, FILIP1, FIP1L1, FIZ1, FLNC, FLYWCH1, FN1, FNTB, FOSL1, FOXI3, FUCA1, FUT4, FUT8, FXYD6, GAB2, GABRQ, GADD45A, GALNT11, GALNT14, GBGT1, GCAT, GCFC2, GCNT1, GCNT2, GDI1, GFY, GGT1, GINS2, GLMN, GLO1, GLRX2, GLS, GLUL, GMFB, GOLGA8B, GPC3, GPD2, GPM6B, GPRC5B, GPSM1, GRIP2, GSKIP, GSN, GSPT2, GSTM3, GTPBP6, GYPC, GZF1, HAP1, HAUS3, HCN4, HDAC5, HERC5, HES1, HIF3A, HIGD1A, HIP1R, HLA-C, HMOX1, HNMT, HNRNPC, HNRNPH3, HPSE, HSD11B2, HSPA2, HSPB1, HSPE1, IAH1, ICAM1, IER3IP1, IGFBP5, IGFBPL1, IGLON5, IL18BP, IMPDH1, INPP5D, INTS6, IQGAP2, IQSEC3, IRS4, ITGB5, ITLN2, ITPA, JAG1, JAM2, JARID2, JMJD4, JOSD1, JPH4, JUN, KANK1, KAT7, KCND1, KCNK6, KCTD1, KCTD20, KDM3A, KDM4C, KDM6A, KHDRBS3, KIAA0232, KIAA1143, KIF25, KLF10, KLHL14, KLHL22, KLHL7, KLK10, KLK13, KLK5, KLK6, KLK7, KMT2E, KRT7, KRTCAP3, LAG3, LAMTOR2, LARGE1, LBR, LCA5, LEFTY1, LEFTY2, LETM1, LGALS3, LHFPL6, LIF, LIMS1, LIN54, LINGO2, LITAF, LNX1, LOXL2, LPAR3, LPGAT1, LRP6, LRRC17, LRRC23, LRRC58, LSAMP, LTO1, LYSMD4, MACROH2A1, MAFB, MAGEA4, MAN2A2, MANEAL, MAOA, MAP3K12, MAP3K14, MAP3K8, MAP7D3, MAPK12, MARCKS, MCC, MCM3AP, MCM4, MED31, MEF2D, MFSD8, MID1, MINPP1, MKKS, MMP2, MMP9, MMS22L, MORC4, MPZ, MRPL45, MRPL55, MRPS26, MRPS5, MRS2, MTERF3, MTMR10, MTMR6, MUC3A, MYBPC2, MYCN, MYO1E, MYOZ1, NAA40, NAA50, NADK, NAE1, NALF2, NAP1L3, NBPF3, NDN, NDRG1, NDRG2, NDUFAF2, NDUFAF5, NDUFC2, NDUFS5, NEFL, NETO1, NFATC4, NFIL3, NHS, NID2, NIT2, NLGN4X, NNT, NOL12, NOP9, NOS1AP, NPAS1, NPFFR2, NPTX2, NQO1, NR1D1, NRP2, NSRP1, NT5C3A, NTM, NTS, NUAK2, NUDT3, NUDT7, NUSAP1, OCLN, ODAD1, OGFOD3, OLFML2B, OPLAH, OPTN, OSBPL1A, OSCP1, P2RY1, P3H2, P4HA2, PAK6, PALM, PAQR4, PARD6G, PCDHAC2, PCGF6, PCNX2, PDCD6IP, PDE2A, PDGFD, PDGFRB, PDIK1L, PEG3, PGAM2, PGM1, PHC1, PHF21A, PHF8, PI4K2B, PIAS3, PIGX, PIP5K1B, PITHD1, PITPNC1, PLAAT3, PLCB4, PLCXD1, PLP2, PLPP3, PLS1, PMM1, PNCK, PNMA8B, PODXL, POLA2, POLE, POLR1F, POLR3H, PPIP5K1, PPP1R1A, PPP2R3B, PRDX3, PRICKLE3, PRKCB, PRMT7, PROCR, PRR15, PRR5L, PRRG3, PRRT2, PSKH1, PSMA1, PSMA2, PSMD10, PSMG1, PSMG4, PTCH1, PTMS, PTPN5, PTPRD, PTPRM, PTTG1, PUDP, PWWP2A, PYCR2, PYGM, PYURF, QDPR, RAB27A, RAB29, RAB36, RABGGTB, RAD1, RAD51B, RAD51D, RASEF, RBM46, RBP7, RBPMS, RFWD3, RGS11, RGS5, RHPN2, RMI1, RNASEH2B, RNF138, RNF157, RNF2, RPL12, RPL17, RPL23A, RPL41, RPS15A, RPS27L, RPS6KA6, RRP7A, RSPO4, RSRC2, RYBP, S100A11, SALL1, SALL2, SAP18, SAT1, SAYSD1, SCAF4, SCCPDH, SCG2, SCML2, SCRN1, SDHAF2, SEC31A, SELENOI, SEMA6C, SEPTIN3, SERP1, SERPINA5, SESTD1, SFXN2, SGF29, SGTB, SH3BGR, SH3KBP1, SH3PXD2B, SHB, SHFL, SHISA4, SHROOM1, SINHCAF, SIPA1L2, SLAIN1, SLBP, SLC22A5, SLC25A10, SLC25A19, SLC25A23, SLC25A46, SLC25A6, SLC27A2, SLC27A5, SLC2A3, SLC36A4, SLC38A2, SLC39A3, SLC50A1, SLC7A8, SLCO4C1, SMARCAD1, SMG9, SMIM24, SNCA, SNCG, SNX16, SNX22, SOD3, SORBS1, SOWAHC, SOX9, SPCS3, SPIRE2, SPOCK2, SPPL2A, SPRYD3, SRF, SRPX, SS18L2, STAC2, STARD7, STK32B, STOM, STS, STX8, SULF2, SULT1A1, SUSD4, SVIP, SYAP1, SYN3, SYNDIG1L, SYNPO, SYT17, SYT7, SZT2, TACC1, TAF9, TAFA4, TAP1, TBX6, TCEAL2, TCEAL4, TCF7, TCL1A, TCTN1, TEDC1, TEP1, TFAM, TFCP2L1, TFRC, TGFB1, TGFBI, TGIF1, THOC3, THSD4, TIMM8A, TLE4, TMBIM1, TMCC2, TMEM108, TMEM143, TMEM167A, TMEM203, TMEM266, TMEM51, TMEM63B, TMEM64, TMEM70, TNFRSF10A, TNFRSF10D, TNFRSF11A, TNIP1, TNRC6B, TRAF3, TRANK1, TRIM21, TRMT10C, TRNT1, TSN, TSPAN18, TSPAN7, TSPO, TSPYL2, TTC4, TYW2, U2AF1L4, UBASH3B, UBE2F, UBE2J1, UBL4A, UCHL5, UNC13B, USP14, USP32, USP51, VAT1L, VEPH1, WASF1, WASHC2C, WDPCP, WDR73, WIF1, WIPF3, WTIP, WWC3, XYLT1, YEATS4, YRDC, YTHDC1, YWHAQ, YY1AP1, ZBED1, ZBED8L, ZBTB21, ZDHHC14, ZFAND3, ZFP30, ZFP36, ZFP36L1, ZFX, ZHX2, ZMYND8, ZNF165, ZNF184, ZNF185, ZNF224, ZNF287, ZNF343, ZNF367, ZNF44, ZNF440, ZNF512B, ZNF521, ZNF595, ZNF639, ZNF649, ZNF652, ZNF672, ZNF71, ZNF74, ZNF761, ZNF823, ZNF836, ZNG1B, ZSCAN32, ZYG11B
Column: Table4.xlsx-Common_DEGs_iPSC-Unnamed_1
Caption: Click here for additional data file

Genes (58): AKAP17A, AP1S2, APLN, ASMTL, BCORL1, BGN, CD99, CDKL5, DHRSX, EIF1AX, FAM199X, FHL1, GABRQ, GDI1, GPC3, GPM6B, GSPT2, GTPBP6, IRS4, KCND1, KDM6A, MAGEA4, MAOA, MAP7D3, MID1, MORC4, NALF2, NAP1L3, NHS, NLGN4X, PHF8, PLCXD1, PLP2, PNCK, PPP2R3B, PRICKLE3, PRRG3, PSMD10, PUDP, RPS6KA6, SAT1, SCML2, SH3KBP1, SLC25A6, SRPX, STS, SYAP1, TCEAL2, TCEAL4, TIMM8A, TSPAN7, TSPYL2, UBL4A, USP51, WWC3, ZBED1, ZFX, ZNF185
Column: Table4.xlsx-Common_X-Linked_DEGs_iPSC-Table_S4; Table4.xlsx-Common_X-Linked_DEGs_iPSC-Unnamed_1; Table5.xlsx-TABLE_S5-Unnamed_1
Caption: Click here for additional data file

Genes (8): CASZ1, CLSPN, EIF3H, KIF3B, LEFTY1, ROCK1, SNX16, THRA
Column: Table9.xlsx-GO-TOP_term-Genes
Caption: Click here for additional data file

Genes (68): ACOT9, ADGRG2, AKAP17A, AP1S2, ARSD, ASMTL, ATRX, BEX1, BGN, BRWD3, BTK, CAPN6, CD99L2, CDK16, CLCN4, CLCN5, CTPS2, DHRSX, EBP, EDA, EFNB1, GPRASP2, GRPR, GYG2, HCFC1, HEPH, HPRT1, INTS6L, KANTR, KCND1, KLHL4, L1CAM, MAGEE1, MID1, MORF4L2, NAP1L3, NLGN4X, NR0B1, PCDH11X, PHKA1, PIGA, PIM2, PLCXD1, PLP2, PNPLA4, PPP1R3F, PPP2R3B, PRICKLE3, PUDP, RAB39B, RBM3, RPS6KA3, RTL5, RTL8B, SHROOM4, SLC25A6, SLC6A8, SMIM10L2B, SYAP1, TMEM185A, TMSB15A, TMSB15B, TSC22D3, UBA1, ZBED1, ZCCHC12, ZNF630, ZRSR2
Column: Table5.xlsx-TABLE_S5-Unnamed_9; Table7.xlsx-X-Linked_DEGS-DE-Unnamed_1
Caption: Click here for additional data file

Genes (624): ABCB7, ABCD1, ACE2, ACOT9, ACSL4, ADGRG2, ADGRG4, AFF2, AGTR2, AIFM1, AKAP14, AKAP17A, ALAS2, ALG13, AMER1, AMMECR1, AMOT, ANOS1, AP1S2, APEX2, APLN, APOO, APOOL, AR, ARAF, ARHGAP36, ARHGAP4, ARHGAP6, ARHGEF6, ARHGEF9, ARMCX1, ARMCX2, ARMCX3, ARMCX4, ARMCX5, ARMCX6, ARR3, ARSD, ARSF, ARSH, ARSL, ARX, ASB11, ASB12, ASB9, ASMT, ASMTL, ATG4A, ATP11C, ATP1B4, ATP2B3, ATP6AP1, ATP6AP2, ATP7A, ATRX, AVPR2, AWAT1, AWAT2, BCAP31, BCLAF3, BCOR, BCORL1, BEND2, BEX1, BEX2, BEX3, BEX4, BEX5, BGN, BMX, BRCC3, BRWD3, BTK, C1GALT1C1, CA5B, CACNA1F, CAPN6, CASK, CCDC120, CCDC160, CCDC22, CCNB3, CCNQ, CD40LG, CD99, CD99L2, CDK16, CDKL5, CDX4, CENPI, CETN2, CFAP47, CFP, CHIC1, CHM, CHRDL1, CHST7, CITED1, CLCN4, CLCN5, CLDN2, CLIC2, CLTRN, CNKSR2, COL4A5, COL4A6, COX7B, CSF2RA, CSTF2, CTAG2, CTPS2, CUL4B, CXCR3, CXorf38, CXorf65, CYBB, CYSLTR1, DACH2, DCAF12L1, DCAF12L2, DCX, DDX3X, DGAT2L6, DHRSX, DIAPH2, DIPK2B, DKC1, DLG3, DMD, DMRTC1, DMRTC1B, DNAAF6, DNASE1L1, DOCK11, DRP2, DUSP9, DYNLT3, EBP, EDA, EDA2R, EFHC2, EFNB1, EGFL6, EIF1AX, EIF2S3, ELF4, ELK1, EMD, ENOX2, EOLA1, EOLA2, ERAS, ERCC6L, EZHIP, F8, F8A1, F9, FAAH2, FAM120C, FAM133A, FAM156A, FAM156B, FAM199X, FAM3A, FAM50A, FAM9B, FAM9C, FANCB, FATE1, FGD1, FGF13, FGF16, FHL1, FLNA, FMR1, FOXO4, FOXP3, FRMD7, FRMPD3, FRMPD4, FTSJ1, FUNDC1, FUNDC2, G6PD, GAB3, GABRA3, GABRE, GABRQ, GAGE10, GATA1, GCNA, GDI1, GDPD2, GEMIN8, GJB1, GK, GLA, GLOD5, GLRA2, GLUD2, GNL3L, GPC3, GPC4, GPKOW, GPM6B, GPR143, GPR173, GPR174, GPR34, GPR50, GPR82, GPRASP1, GPRASP2, GPRASP3, GRIA3, GRIPAP1, GRPR, GSPT2, GTPBP6, GYG2, HAUS7, HCCS, HCFC1, HDAC6, HDAC8, HDX, HEPH, HMGB3, HMGN5, HNRNPH2, HPRT1, HS6ST2, HSD17B10, HTATSF1, HTR2C, HUWE1, IDH3G, IDS, IGBP1, IGSF1, IKBKG, IL13RA1, IL13RA2, IL1RAPL1, IL1RAPL2, IL2RG, IL3RA, IL9R, INTS6L, IQSEC2, IRAK1, ITGB1BP2, ITIH6, ITM2A, JADE3, KCND1, KDM5C, KDM6A, KIAA1210, KIF4A, KLF8, KLHL13, KLHL15, KLHL34, KLHL4, KRABD4, L1CAM, LAGE3, LAMP2, LANCL3, LAS1L, LDOC1, LHFPL1, LONRF3, LPAR4, LRCH2, MAGEB17, MAGEC1, MAGEC3, MAGED1, MAGED2, MAGEE1, MAGEE2, MAGEH1, MAGIX, MAGT1, MAMLD1, MAOA, MAOB, MAP3K15, MAP7D2, MAP7D3, MBNL3, MBTPS2, MCF2, MCTS1, MECP2, MED12, MED14, MID1, MID1IP1, MID2, MMGT1, MORC4, MORF4L2, MOSPD1, MOSPD2, MPP1, MSL3, MSN, MTCP1, MTM1, MTMR1, MTMR8, MXRA5, NAA10, NALF2, NAP1L2, NAP1L3, NDP, NDUFA1, NDUFB11, NEXMIF, NHS, NHSL2, NKAP, NKRF, NLGN3, NLGN4X, NONO, NOX1, NR0B1, NRK, NSDHL, NUDT10, NUDT11, NUP62CL, NXF2, NXF2B, NXF3, NXT2, OCRL, OFD1, OGT, OPHN1, OTC, OTUD5, P2RY10, P2RY4, P2RY8, PABIR2, PABIR3, PABPC1L2A, PABPC1L2B, PABPC5, PAGE2B, PAGE4, PAK3, PBDC1, PCDH11X, PCDH19, PCSK1N, PCYT1B, PDHA1, PDK3, PDZD11, PDZD4, PFKFB1, PGAM4, PGK1, PGRMC1, PHEX, PHF6, PHF8, PHKA1, PHKA2, PIGA, PIM2, PIN4, PIR, PJA1, PLAC1, PLCXD1, PLP1, PLP2, PLS3, PLXNA3, PLXNB3, PNCK, PNMA3, PNMA5, PNMA6A, PNPLA4, POF1B, POLA1, PORCN, POU3F4, PPEF1, PPP1R3F, PPP2R3B, PQBP1, PRAF2, PRDX4, PRICKLE3, PRKX, PRPS1, PRPS2, PRR32, PRRG1, PRRG3, PSMD10, PTCHD1, PUDP, PWWP3B, RAB33A, RAB39B, RAB40A, RAB41, RAB9A, RAB9B, RADX, RAI2, RAP2C, RBBP7, RBM10, RBM3, RBM41, RBMX, RBMX2, RENBP, REPS2, RGN, RHOXF1, RIBC1, RLIM, RNF128, RP2, RPA4, RPGR, RPL10, RPL36A, RPL39, RPS4X, RPS6KA3, RPS6KA6, RRAGB, RS1, RTL3, RTL4, RTL5, RTL8A, RTL8B, RTL8C, RTL9, SAGE1, SASH3, SAT1, SATL1, SCML1, SCML2, SEPTIN6, SERPINA7, SERTM2, SH2D1A, SH3BGRL, SH3KBP1, SHOX, SHROOM2, SHROOM4, SLC10A3, SLC16A2, SLC25A14, SLC25A43, SLC25A5, SLC25A53, SLC25A6, SLC35A2, SLC38A5, SLC6A14, SLC6A8, SLC7A3, SLC9A6, SLC9A7, SLITRK2, SLITRK4, SMARCA1, SMC1A, SMIM10, SMPX, SMS, SNX12, SOWAHD, SOX3, SPIN2A, SPIN2B, SPIN3, SPIN4, SPRY3, SRPK3, SRPX, SRPX2, SSR4, SSX1, STAG2, STARD8, STEEP1, STK26, STS, SUV39H1, SYAP1, SYN1, SYP, SYTL4, SYTL5, TAB3, TAF1, TAF7L, TAF9B, TASL, TBC1D25, TBC1D8B, TBL1X, TBX22, TCEAL2, TCEAL3, TCEAL4, TCEAL5, TCEAL6, TCEAL7, TCEAL8, TCEAL9, TCEANC, TENM1, TEX11, TFE3, THOC2, TIMM17B, TIMM8A, TIMP1, TKTL1, TLR7, TLR8, TMEM164, TMEM185A, TMEM187, TMEM255A, TMEM35A, TMEM47, TMLHE, TMSB15A, TMSB15B, TMSB4X, TNMD, TRAPPC2, TREX2, TRMT2B, TRO, TRPC5, TSC22D3, TSPAN6, TSPAN7, TSPYL2, TSR2, TXLNG, UBA1, UBE2A, UBL4A, UBQLN2, UPF3B, UPRT, USP11, USP27X, USP51, USP9X, UTP14A, UXT, VAMP7, VBP1, VCF2, VEGFD, VGLL1, VMA21, VSIG1, VSIG4, WAS, WDR13, WDR44, WDR45, WNK3, WWC3, XG, XIAP, XK, XKRX, XPNPEP2, YIPF6, ZBED1, ZBTB33, ZC3H12B, ZC4H2, ZCCHC12, ZCCHC18, ZDHHC15, ZDHHC9, ZFP92, ZFX, ZIC3, ZMAT1, ZMYM3, ZNF157, ZNF182, ZNF185, ZNF275, ZNF280C, ZNF41, ZNF449, ZNF630, ZNF674, ZNF711, ZNF75D, ZNF81, ZRSR2, ZXDA, ZXDB
Column: Table5.xlsx-TABLE_S5-Unnamed_14
Caption: Click here for additional data file

Genes (172): ACOT9, ADGRG2, AIFM1, AKAP17A, ALG13, AMMECR1, ANOS1, AP1S2, APEX2, APOO, ARMCX1, ARMCX2, ARMCX3, ASMT, ASMTL, ATP11C, ATP6AP2, ATRX, BCOR, BEX2, BEX4, BGN, C1GALT1C1, CAPN6, CD99, CD99L2, CHRDL1, COL4A6, CT83, CTPS2, CXorf38, DDX3X, DGKK, DHRSX, DNASE1L1, DOCK11, DYNLT3, EIF1AX, EIF2S3, ELF4, EOLA1, FAM156A, FAM156B, FAM199X, FAM3A, FGD1, FHL1, FMR1, FUNDC1, GABRE, GLUD2, GPC3, GPC4, GPM6B, GPR143, GPRASP3, GRIPAP1, GRPR, GYG2, HAUS7, HCFC1, HEPH, HMGB3, HNRNPH2, HS6ST2, HUWE1, IDS, IGSF1, INTS6L, IRAK1, IRS4, KLHL15, KLHL4, LAGE3, LAMP2, MAGEA11, MAGED1, MAGED2, MAGEH1, MAMLD1, MAP7D3, MBTPS2, MED12, MED14, MID1, MMGT1, MORC4, MORF4L2, MOSPD2, MSN, MTMR1, MXRA5, NAP1L3, NONO, NUDT10, NXT2, OCRL, OFD1, OGT, PCDH11X, PCYT1B, PDK3, PHF6, PHKA2, PIN4, PIR, PJA1, PLCXD1, PLXNA3, PPP2R3B, PRKX, PRPS1, PRPS2, PRRG1, PUDP, RBBP7, RBM10, RBM3, RBM41, RBMX, RLIM, RPGR, RPS4X, RPS6KA3, RTL5, SAT1, SCML2, SERTM2, SH3BGRL, SHROOM2, SLC25A43, SLC25A5, SLC25A6, SLC35A2, SLC38A5, SLC6A8, SLC7A3, SLC9A6, SLC9A7, SMS, SNX12, SRPX, SSR4, STEEP1, STK26, STS, SYN1, TAF9B, TBL1X, TCEAL3, TCEAL4, TCEAL7, TCEAL8, TFE3, TIMM17B, TMEM47, TMSB4X, TRAPPC2, TSPAN6, TXLNG, UBL4A, USP9X, VAMP7, VBP1, VEGFD, WWC3, YIPF6, YY2, ZBTB33, ZMYM3, ZNF275, ZRSR2
Column: Table5.xlsx-TABLE_S5-Unnamed_16; Table5.xlsx-TABLE_S5-Unnamed_17
Caption: Click here for additional data file

Genes (10): AKAP17A, ASMTL, DHRSX, EIF1AX, KDM6A, PPP2R3B, PUDP, SLC25A6, ZBED1, ZFX
Column: Table5.xlsx-TABLE_S5-Unnamed_21
Caption: Click here for additional data file

Genes (188): ABLIM3, ABTB3, ADAMTS6, AGBL2, AGPAT1, AKAP17A, AMN, ANKRD39, APBA2, APOBEC3D, ARHGEF12, ARSD, ASCL2, ASMTL, ATP1A3, AVL9, BCL2, BEND2, BMAL1, BMP6, CA5B, CACNA1I, CCDC47, CD99, CDK16, CEP112, CNN3, COQ8A, CXorf38, CYTIP, DACT1, DDX3X, DHRSX, DIP2B, DIS3L, DMTN, DOCK7, DPH3, EHD3, EIF1AX, EIF2S3, EIF4G3, ENY2, EPB41L5, EPN2, F13A1, FAM78A, FANCC, FKBP1B, FLNA, FLNB, FLOT1, GABARAPL2, GNE, GOT1, GP1BB, GRAP2, GSTM2, GTPBP6, GUCY1A1, HENMT1, HOMER2, ILK, ISCA2, ITGA2B, ITGB3, ITGB5, JAM3, KATNBL1, KCTD1, KDM5C, KDM6A, KHNYN, KLHL42, LAMB2, LRRC41, LRRC8A, LTBP1, MAP1A, MAP3K7CL, MCUR1, MIA3, MIER2, MKS1, MON1B, MTURN, MVB12B, MYL9, NAA10, NEDD4L, NIPSNAP3A, NKRF, NRGN, NSMAF, OST4, P2RY8, PATJ, PCSK6, PCYT1B, PDZK1IP1, PER3, PGAP1, PIAS3, PIK3R3, PKHD1L1, PKP4, PLCXD1, PLEKHH1, PLPP1, PNMA1, PNPLA4, PPP2R3B, PREPL, PRKX, PRRT3, PRXL2A, PTPN18, PUDP, RAB37, RAD17, RADX, RANBP17, RASGEF1B, ROBO1, RPS4X, SEPTIN11, SEPTIN5, SEPTIN6, SERINC5, SH3TC2, SLC25A6, SLC45A4, SLC7A1, SLC9B2, SMC1A, SNCA, SOCS6, SORBS3, SPARC, SPEG, SPTBN1, ST3GAL1, STX17, SYAP1, SYNE3, TARS2, TBC1D12, TCAIM, TMED4, TMEM117, TMEM131L, TMOD2, TRAPPC1, TREML1, TRIM2, TRIP10, TSHZ3, TTC39C, TTLL1, TUBA4A, TULP4, TXLNG, UBA1, UBE2O, UBE4B, ULK2, USP31, USP9X, VCL, VIL1, VPS4A, WBP2, WDR24, WDR4, XPO6, YTHDF1, YWHAH, ZBED1, ZFX, ZFYVE9, ZNF345, ZNF440, ZNF532, ZNF548, ZNF683, ZNF700, ZNF763, ZRSR2
Column: Table5.xlsx-TABLE_S5-Unnamed_23
Caption: Click here for additional data file

Genes (20): AP1S2, ASMTL, CD99, DHRSX, EIF1AX, GDI1, GSPT2, GTPBP6, KDM6A, PLCXD1, PPP2R3B, SAT1, SLC25A6, SYAP1, TCEAL2, TCEAL4, TIMM8A, TSPYL2, WWC3, ZFX
Column: Table5.xlsx-TABLE_S5-Unnamed_25
Caption: Click here for additional data file

Paper: PMC8850648 (part 1 of 4)
